Paper: PMC10360078 (part 7 of 7)
Source: Rummagene, which extracts columns of genes from supplementary tables. Genes are given as human symbols even where the study used another organism, and not in the table's order.

Column: NRR-18-2482_Suppl2.pdf-266-Unnamed_0; NRR-18-2482_Suppl2.pdf-266-Unnamed_14
Caption: Differentially expressed genes identified in this study (CSCI_8w vs. sham)
Genes (18): GOLGA2 URM1 GATAD2A STIM1 COQ7 ACAA2 ENGASE SP2 ATP5MG RNF214 TRUB2 IRGQ CDK12 RAB8A GPX4 RBFOX3 CRK FBXO22

Column: NRR-18-2482_Suppl2.pdf-267-Unnamed_0; NRR-18-2482_Suppl2.pdf-267-Unnamed_14
Caption: Differentially expressed genes identified in this study (CSCI_8w vs. sham)
Genes (13): ANKRD11 ZNF146 CORO6 TMC4 ZNF610 TUBA1A TUBA1C AXL LENG8 KMT2D RPL13 CACNB3 SERTAD3

Column: NRR-18-2482_Suppl2.pdf-268-Unnamed_0; NRR-18-2482_Suppl2.pdf-268-Unnamed_14
Caption: Differentially expressed genes identified in this study (CSCI_8w vs. sham)
Genes (15): ATP5PD ZNF444 SPRYD3 UBXN6 CDK2AP2 NDUFV1 MRPL58 TMEM88 RILP SRP68 DAPK3 PLIN4 EEF2 OTUB1 PRDX2

Column: NRR-18-2482_Suppl2.pdf-269-Unnamed_0; NRR-18-2482_Suppl2.pdf-269-Unnamed_14
Caption: Differentially expressed genes identified in this study (CSCI_8w vs. sham)
Genes (17): FTH1 CTNNB1 NUDT16L1 MAPK1IP1L SRRM2 ATG16L2 DDB1 RAB4A ECI1 COPS6 PAFAH1B2 SETD5 ANKS3 SF1 SPINDOC C2CD3 TK1

Column: NRR-18-2482_Suppl2.pdf-270-Unnamed_0
Caption: Differentially expressed genes identified in this study (CSCI_8w vs. sham)
Genes (16): ARF4 IRF2 KIF5C UQCC5 PCMTD1 DNAJC7 LMBRD1 NKIRAS2 RBPJ SEPTIN2 FILIP1L MPLKIP FAM107A TTC39C XIRP1 PDHB

Column: NRR-18-2482_Suppl2.pdf-270-Unnamed_14
Caption: Differentially expressed genes identified in this study (CSCI_8w vs. sham)
Genes (15): XIRP1 LMBRD1 FILIP1L UQCC5 PDHB TTC39C KIF5C PCMTD1 MPLKIP RBPJ IRF2 NKIRAS2 ARF4 DNAJC7 FAM107A

Column: NRR-18-2482_Suppl2.pdf-271-Unnamed_0; NRR-18-2482_Suppl2.pdf-271-Unnamed_14
Caption: Differentially expressed genes identified in this study (CSCI_8w vs. sham)
Genes (12): COL3A1 SLC20A2 STAT3 ATXN2L BMP1 HR STIP1 DTYMK ADAM9 RAB31 COG7 ING2

Column: NRR-18-2482_Suppl2.pdf-272-Unnamed_0; NRR-18-2482_Suppl2.pdf-272-Unnamed_14
Caption: Differentially expressed genes identified in this study (CSCI_8w vs. sham)
Genes (12): CXXC4 NDUFS5 SNTB2 LRATD2 AXIN2 LRP1B CHTF8 SHOX2 PPIP5K1 AHCYL1 PKIG TSPAN5

Column: NRR-18-2482_Suppl2.pdf-273-Unnamed_0; NRR-18-2482_Suppl2.pdf-273-Unnamed_14
Caption: Differentially expressed genes identified in this study (CSCI_8w vs. sham)
Genes (13): FEM1B HNRNPH1 STXBP6 LGALS9 MFF USP39 ZNF608 TMEM129 SOX14 IRS1 ATOH8 UQCRFS1 MAT2A

Column: NRR-18-2482_Suppl2.pdf-274-Unnamed_0; NRR-18-2482_Suppl2.pdf-274-Unnamed_14
Caption: Differentially expressed genes identified in this study (CSCI_8w vs. sham)
Genes (14): ZRSR2 UBE2V2 SLC25A6 PARM1 CD2BP2 MECP2 ODAD2 XPO6 NPIPB12 PGM2 AR KCNAB1 HSPB3 NSMCE1

Column: NRR-18-2482_Suppl2.pdf-275-Unnamed_0; NRR-18-2482_Suppl2.pdf-275-Unnamed_14
Caption: Differentially expressed genes identified in this study (CSCI_8w vs. sham)
Genes (14): CNBP PTK2 ZEB2 SDC2 PTPN9 HINT1 ANTXR1 MT1E GJB1 NFU1 DUS1L HEXD CLIC4 SIN3A

Column: NRR-18-2482_Suppl2.pdf-276-Unnamed_0; NRR-18-2482_Suppl2.pdf-276-Unnamed_14
Caption: Differentially expressed genes identified in this study (CSCI_8w vs. sham)
Genes (11): NLGN1 LINGO1 ZNF32 DCXR UGP2 HNRNPF LDB2 PCDH7 CSGALNACT2 TMEM266 GPS1

Column: NRR-18-2482_Suppl2.pdf-277-Unnamed_0; NRR-18-2482_Suppl2.pdf-277-Unnamed_14
Caption: Differentially expressed genes identified in this study (CSCI_8w vs. sham)
Genes (15): OTUD7A ROBO1 CHD3 SYAP1 YWHAG SF3B5 REPS2 ZNF747 KLF13 CTNND2 NLGN2 TM4SF1 TRIM56 ZFPM2 ALCAM

Column: NRR-18-2482_Suppl2.pdf-278-Unnamed_0; NRR-18-2482_Suppl2.pdf-278-Unnamed_14
Caption: Differentially expressed genes identified in this study (CSCI_8w vs. sham)
Genes (14): UBE2E3 PWWP2A PDCD6IP HNRNPA3 ZNF282 USP47 USP38 NFRKB ADRA1B ELP5 CRTAP TMEM192 RNF150 FAXDC2

Column: NRR-18-2482_Suppl2.pdf-279-Unnamed_0; NRR-18-2482_Suppl2.pdf-279-Unnamed_14
Caption: Differentially expressed genes identified in this study (CSCI_8w vs. sham)
Genes (14): HSPA4 IRX2 FOS DLGAP1 CDH2 VSTM2A IRX1 ATF7 NUDCD2 ELOVL6 KRT8 HARS1 TMED10 RALGAPB

Column: NRR-18-2482_Suppl2.pdf-280-Unnamed_0; NRR-18-2482_Suppl2.pdf-280-Unnamed_14
Caption: Differentially expressed genes identified in this study (CSCI_8w vs. sham)
Genes (13): KBTBD2 USP32 KIF5B KIAA0232 HOXB9 MTSS1 LSM3 AKAP13 SOCS6 RNF139 HTRA3 LMOD2 PPM1D

Column: NRR-18-2482_Suppl2.pdf-281-Unnamed_0; NRR-18-2482_Suppl2.pdf-281-Unnamed_14
Caption: Differentially expressed genes identified in this study (CSCI_8w vs. sham)
Genes (14): NDUFA3 FPR1 TANC2 HS6ST2 INSR S1PR1 C11orf24 GIMAP8 RPS9 PKIA PRKCE XKR6 KCNG3 TSEN34

Column: NRR-18-2482_Suppl2.pdf-282-Unnamed_0; NRR-18-2482_Suppl2.pdf-282-Unnamed_14
Caption: Differentially expressed genes identified in this study (CSCI_8w vs. sham)
Genes (13): CHD7 TADA3 EXOSC1 ZNF581 ZDHHC16 TRIM8 KCNK3 GRIK1 JAGN1 CLCN5 GAA PGAM1 JUNB

Column: NRR-18-2482_Suppl2.pdf-283-Unnamed_0; NRR-18-2482_Suppl2.pdf-283-Unnamed_14
Caption: Differentially expressed genes identified in this study (CSCI_8w vs. sham)
Genes (11): RSL1D1 OTP ASXL1 TBCA CDK5R2 PPID ZBTB26 ZNF561 BCL2L1 MAP6 NEUROD2

Column: NRR-18-2482_Suppl2.pdf-284-Unnamed_0; NRR-18-2482_Suppl2.pdf-284-Unnamed_14
Caption: Differentially expressed genes identified in this study (CSCI_8w vs. sham)
Genes (13): DSCAM MLLT3 BPTF CAMTA1 PLRG1 HDAC3 ATF7IP RPS21 PAH CXXC5 GPHN PCDHB1 FBXL14

Column: NRR-18-2482_Suppl2.pdf-285-Unnamed_0
Caption: Differentially expressed genes identified in this study (CSCI_8w vs. sham)
Genes (14): QARS1 CYCS RPS7 FRMD5 PPIH DRC3 PRNP TLN2 PTEN JMJD1C GAP43 SYNPO USP19 LAMB2

Column: NRR-18-2482_Suppl2.pdf-285-Unnamed_14
Caption: Differentially expressed genes identified in this study (CSCI_8w vs. sham)
Genes (13): CYCS PRNP LAMB2 DRC3 PTEN USP19 GAP43 PPIH TLN2 RPS7 SYNPO FRMD5 JMJD1C

Column: NRR-18-2482_Suppl2.pdf-286-Unnamed_0; NRR-18-2482_Suppl2.pdf-286-Unnamed_14
Caption: Differentially expressed genes identified in this study (CSCI_8w vs. sham)
Genes (13): PAIP1 BSG NEGR1 CSDC2 GPR22 ID4 HINFP MACROD2 CALB2 DPAGT1 ZBTB35 FRMD3 CEBPB

Column: NRR-18-2482_Suppl2.pdf-287-Unnamed_0; NRR-18-2482_Suppl2.pdf-287-Unnamed_14
Caption: Differentially expressed genes identified in this study (CSCI_8w vs. sham)
Genes (19): CHCHD1 CFL1 MYOZ2 PURG HOXC5 LRRC20 RCAN2 SYNPO2 TMCC1 CARNS1 CORO1B GNB2 MUS81 GTPBP2 TMEM134 EFEMP2 BANP PPP1CA MCRIP2

Column: NRR-18-2482_Suppl2.pdf-288-Unnamed_0; NRR-18-2482_Suppl2.pdf-288-Unnamed_14
Caption: Differentially expressed genes identified in this study (CSCI_8w vs. sham)
Genes (14): DCP2 DMXL1 KAT5 EGFL7 CES2 RPL38 GRK2 ARPP21 OXSR1 METAP1D RAB37 NBEA SP3 PHF8

Column: NRR-18-2482_Suppl2.pdf-289-Unnamed_0; NRR-18-2482_Suppl2.pdf-289-Unnamed_14
Caption: Differentially expressed genes identified in this study (CSCI_8w vs. sham)
Genes (14): KDM2A ESRRA BNC2 ADCY5 TNKS KCNK7 HECTD4 GOLGB1 PARP15 STOX2 LRRN3 RELA FAM222B PPP1R3B

Column: NRR-18-2482_Suppl2.pdf-290-Unnamed_0; NRR-18-2482_Suppl2.pdf-290-Unnamed_14
Caption: Differentially expressed genes identified in this study (CSCI_8w vs. sham)
Genes (14): FKBP2 UQCRH HSPB7 SCAI CHD2 PSMD1 DAB1 VEGFB PTPRM RNF26 DAG1 GMPPB INSM1 TMEM196

Column: NRR-18-2482_Suppl2.pdf-291-Unnamed_0; NRR-18-2482_Suppl2.pdf-291-Unnamed_14
Caption: Differentially expressed genes identified in this study (CSCI_8w vs. sham)
Genes (10): AGFG1 CNP STAT5B TOMM20 EIF1 HEG1 PHC3 CBX2 KCNH6 JUP

Column: NRR-18-2482_Suppl2.pdf-292-Unnamed_0
Caption: Differentially expressed genes identified in this study (CSCI_8w vs. sham)
Genes (13): KICS2 RBM4B MGA LEMD3 TCAP PRPF8 KLHL15 SLC25A30 CTU2 GNG5 MARCHF3 CTSF FBXO45

Column: NRR-18-2482_Suppl2.pdf-292-Unnamed_14
Caption: Differentially expressed genes identified in this study (CSCI_8w vs. sham)
Genes (12): CTSF SLC25A30 TCAP PRPF8 KLHL15 RBM4B KICS2 MGA FBXO45 LEMD3 GNG5 CTU2

Column: NRR-18-2482_Suppl2.pdf-293-Unnamed_0; NRR-18-2482_Suppl2.pdf-293-Unnamed_14
Caption: Differentially expressed genes identified in this study (CSCI_8w vs. sham)
Genes (17): ABRA ATP2A2 PHLDA3 ADCY6 DDX23 RPL4 TRHR LINGO2 RALGAPA1 ZBTB4 AKIRIN1 CNTNAP2 EVX2 DENND4A SLC60A1 NPAS4 SNAPC5

Column: NRR-18-2482_Suppl2.pdf-294-Unnamed_0; NRR-18-2482_Suppl2.pdf-294-Unnamed_14
Caption: Differentially expressed genes identified in this study (CSCI_8w vs. sham)
Genes (18): ANGEL2 ZDHHC14 BRSK2 KLC2 DHX36 ZIC4 CTBP2 FZD4 MSL2 FAM241A SRP72 CNIH2 RPL15 PDE12 MICOS13 UGT8 PTDSS2 HRAS

Column: NRR-18-2482_Suppl2.pdf-295-Unnamed_0; NRR-18-2482_Suppl2.pdf-295-Unnamed_14
Caption: Differentially expressed genes identified in this study (CSCI_8w vs. sham)
Genes (11): VCPIP1 MARCKSL1 CADM2 DCTN2 ZNF654 PSMD2 DES PPM1E ATR PDIK1L CSRP2

Column: NRR-18-2482_Suppl2.pdf-296-Unnamed_0; NRR-18-2482_Suppl2.pdf-296-Unnamed_14
Caption: Differentially expressed genes identified in this study (CSCI_8w vs. sham)
Genes (13): CTDSP2 ARL10 BANF1 LPL LSM1 MCTP1 ATG13 EIF3F TMEM9B NPPA CLTB PTPN2 CKAP5

Column: NRR-18-2482_Suppl2.pdf-297-Unnamed_0; NRR-18-2482_Suppl2.pdf-297-Unnamed_14
Caption: Differentially expressed genes identified in this study (CSCI_8w vs. sham)
Genes (20): LRTM3 MTLN SLC35E3 RAB6A A2M NUPR1 TUBB6 ZDHHC21 SFN UBE2O AURKAIP1 TOM1L2 NR2F1 CCDC85B JAKMIP2 SLC35A4 HOXD8 C11orf68 LONRF3 CTDNEP1

Column: NRR-18-2482_Suppl2.pdf-298-Unnamed_0; NRR-18-2482_Suppl2.pdf-298-Unnamed_14
Caption: Differentially expressed genes identified in this study (CSCI_8w vs. sham)
Genes (13): LRRTM4 TMEM39A PLAAT3 COX8A CSTF3 CLK2 VPS37D SLCO3A1 YES1 CLEC14A SPRYD4 KCMF1 RIMS2

Column: NRR-18-2482_Suppl2.pdf-299-Unnamed_0; NRR-18-2482_Suppl2.pdf-299-Unnamed_14
Caption: Differentially expressed genes identified in this study (CSCI_8w vs. sham)
Genes (13): RMDN1 IRX5 BDNF DEAF1 MEX3C EFCAB5 THAP4 GRIN1 SLC38A9 BASP1 TYMS FAM91A1 DPP7

Column: NRR-18-2482_Suppl2.pdf-300-Unnamed_0; NRR-18-2482_Suppl2.pdf-300-Unnamed_14
Caption: Differentially expressed genes identified in this study (CSCI_8w vs. sham)
Genes (12): CLVS1 CHD9 PPFIA3 HIC1 DSCAML1 MAN1B1 C10orf71 SCN4B RPS6KA3 KCNA2 ULK1 CCDC71

Column: NRR-18-2482_Suppl2.pdf-301-Unnamed_0; NRR-18-2482_Suppl2.pdf-301-Unnamed_14
Caption: Differentially expressed genes identified in this study (CSCI_8w vs. sham)
Genes (12): CD151 ST8SIA3 RPLP2 POLR2L PNPLA2 ARIH2 TBL1XR1 MIEF2 NHLH2 JUN ZBTB33 NR2C2

Column: NRR-18-2482_Suppl2.pdf-302-Unnamed_0; NRR-18-2482_Suppl2.pdf-302-Unnamed_14
Caption: Differentially expressed genes identified in this study (CSCI_8w vs. sham)
Genes (16): PDE4DIP SLITRK1 ADAMTSL1 TMEM11 RPS27 RIC8A AP3S1 HNRNPA0 PLEC UBE2N SOX12 ASB8 MAMDC4 FLII LCORL TMEM94

Column: NRR-18-2482_Suppl2.pdf-303-Unnamed_0; NRR-18-2482_Suppl2.pdf-303-Unnamed_14
Caption: Differentially expressed genes identified in this study (CSCI_8w vs. sham)
Genes (13): KCTD12 PARP10 OPLAH MAF DTX3 CTNNBIP1 RPP25 SUZ12 ERBB4 ZHX2 GRINA COX5A FAM219B

Column: NRR-18-2482_Suppl2.pdf-304-Unnamed_0; NRR-18-2482_Suppl2.pdf-304-Unnamed_14
Caption: Differentially expressed genes identified in this study (CSCI_8w vs. sham)
Genes (15): TCAIM SELENOW CALR MRFAP1 SAMD4B MRFAP1L1 TAF7 ZNF664 CYC1 TUFM TMEM125 HES7 PER1 EIF3K TMTC2

Column: NRR-18-2482_Suppl2.pdf-305-Unnamed_0; NRR-18-2482_Suppl2.pdf-305-Unnamed_14
Caption: Differentially expressed genes identified in this study (CSCI_8w vs. sham)
Genes (14): CLK3 FJX1 MAGED1 GRM8 VWA1 PACS2 ZBTB18 RAD23A GATA2 GADD45GIP1 PTPN11 SLITRK4 DORIP1 DNHD1

Column: NRR-18-2482_Suppl2.pdf-306-Unnamed_0; NRR-18-2482_Suppl2.pdf-306-Unnamed_14
Caption: Differentially expressed genes identified in this study (CSCI_8w vs. sham)
Genes (15): RCC1 MAF1 R3HDM2 B3GNT3 CITED4 PRKRA SERTAD2 FAHD1 PUF60 TSHZ1 MED14 NRXN1 ZNF771 FCER1A LYNX1

Column: NRR-18-2482_Suppl2.pdf-307-Unnamed_0
Caption: Differentially expressed genes identified in this study (CSCI_8w vs. sham)
Genes (17): HOXC9 CUEDC1 KCTD2 SSR4 GAS1 OAZ2 SKIDA1 EIF2S3B ARSJ HOXC10 MTURN BHLHE22 ZNF609 FZD2 SCRIB ZDHHC20 PCGF5

Column: NRR-18-2482_Suppl2.pdf-307-Unnamed_14
Caption: Differentially expressed genes identified in this study (CSCI_8w vs. sham)
Genes (16): OAZ2 HOXC9 ZDHHC20 BHLHE22 ARSJ SCRIB ZNF609 KCTD2 FZD2 GAS1 SSR4 MTURN HOXC10 PCGF5 CUEDC1 SKIDA1

Column: NRR-18-2482_Suppl2.pdf-308-Unnamed_0; NRR-18-2482_Suppl2.pdf-308-Unnamed_14
Caption: Differentially expressed genes identified in this study (CSCI_8w vs. sham)
Genes (11): PITPNB HIGD1A RAP2B EHMT1 NPM1 SOX2 ZBTB2 POLR2A H2AC25 CHRM2 OGFOD3

Column: NRR-18-2482_Suppl2.pdf-309-Unnamed_0; NRR-18-2482_Suppl2.pdf-309-Unnamed_14
Caption: Differentially expressed genes identified in this study (CSCI_8w vs. sham)
Genes (10): ADGRB1 MRPS23 RFX7 DIPK2A SIAH2 MAB21L2 SETD2 PLAG1 LSM10 ZBTB20

Column: NRR-18-2482_Suppl2.pdf-310-Unnamed_0; NRR-18-2482_Suppl2.pdf-310-Unnamed_14
Caption: Differentially expressed genes identified in this study (CSCI_8w vs. sham)
Genes (15): EXT1 TNRC18 CREB3L2 MRPS16 C5orf24 CCDC149 UNC5C MRPL41 RGMA IDH2 SLC2A4 SNRPE ERCC6L2 MOB2 TMEM259

Column: NRR-18-2482_Suppl2.pdf-311-Unnamed_0; NRR-18-2482_Suppl2.pdf-311-Unnamed_14
Caption: Differentially expressed genes identified in this study (CSCI_8w vs. sham)
Genes (13): PGBD4 TRAPPC6B TSHZ2 EXOC7 BGN FIGN NXPH4 KCNA4 AP1S2 UBE2E2 ADI1 SYNM CAV3

Column: NRR-18-2482_Suppl2.pdf-312-Unnamed_0; NRR-18-2482_Suppl2.pdf-312-Unnamed_14
Caption: Differentially expressed genes identified in this study (CSCI_8w vs. sham)
Genes (14): RGS6 TRAK1 KCNB2 TTC3 SLC35D3 PLCB1 RWDD4 IGIP ANXA2 GALR2 SATB1 SKA2 NTM HOXB4

Column: NRR-18-2482_Suppl2.pdf-313-Unnamed_0; NRR-18-2482_Suppl2.pdf-313-Unnamed_14
Caption: Differentially expressed genes identified in this study (CSCI_8w vs. sham)
Genes (16): GJC1 SRPRA CRIP2 GRID1 RPS17 GALNT9 RBM10 SOX1 DDX28 RPL35A EWSR1 RGS7 MAFA HAPSTR1 LCK GLUD2

Column: NRR-18-2482_Suppl2.pdf-314-Unnamed_0; NRR-18-2482_Suppl2.pdf-314-Unnamed_14
Caption: Differentially expressed genes identified in this study (CSCI_8w vs. sham)
Genes (12): CAMK1D LYSMD4 NEB ZNF320 CADM1 CTNNA3 SLC8A1 DDX41 PTTG1IP AP2A2 MTA1 DAZAP2

Column: NRR-18-2482_Suppl2.pdf-315-Unnamed_0
Caption: Differentially expressed genes identified in this study (CSCI_8w vs. sham)
Genes (17): KLHL25 BCOR ZNRF3 PCBP3 SF3A3 OPCML GRIN2A BRD10 CMTM4 MARCHF11 ACSM2A ACSM5 MEX3B CCDC159 SETD3 CBX6 NOG

Column: NRR-18-2482_Suppl2.pdf-315-Unnamed_14
Caption: Differentially expressed genes identified in this study (CSCI_8w vs. sham)
Genes (16): CCDC159 OPCML CBX6 PCBP3 ZNRF3 GRIN2A CMTM4 MEX3B BCOR KLHL25 NOG SF3A3 BRD10 ACSM5 SETD3 ACSM2A

Column: NRR-18-2482_Suppl2.pdf-316-Unnamed_0; NRR-18-2482_Suppl2.pdf-316-Unnamed_14
Caption: Differentially expressed genes identified in this study (CSCI_8w vs. sham)
Genes (13): UQCR10 COA3 NUDT14 ZNF703 DENND5A IQGAP3 PTP4A2 FOXL2 TOB2 LIN9 VPS33B SMTN KREMEN1

Column: NRR-18-2482_Suppl2.pdf-317-Unnamed_0; NRR-18-2482_Suppl2.pdf-317-Unnamed_14
Caption: Differentially expressed genes identified in this study (CSCI_8w vs. sham)
Genes (12): UBE2F KCNQ3 TSPYL2 IRAK1 FAM120C KCNK12 PCDH9 NIPSNAP1 OLIG1 PRKD1 PGP GPR173

Column: NRR-18-2482_Suppl2.pdf-318-Unnamed_0; NRR-18-2482_Suppl2.pdf-318-Unnamed_14
Caption: Differentially expressed genes identified in this study (CSCI_8w vs. sham)
Genes (10): EFNA5 PTP4A3 POU3F2 FOXO4 KCND2 PROS1 COPB2 TXNRD2 ACTRT3 PABPC1L2B

Column: NRR-18-2482_Suppl2.pdf-319-Unnamed_0
Caption: Differentially expressed genes identified in this study (CSCI_8w vs. sham)
Genes (10): SEPTIN5 ZBTB40 APOO TAFA3 SOCS3 C14orf180 SEPTIN9 NDUFA12 MED12 ZBTB7C

Column: NRR-18-2482_Suppl2.pdf-319-Unnamed_14
Caption: Differentially expressed genes identified in this study (CSCI_8w vs. sham)
Genes (8): NDUFA12 APOO C14orf180 ZBTB7C TAFA3 MED12 SOCS3 ZBTB40

Column: NRR-18-2482_Suppl2.pdf-320-Unnamed_0; NRR-18-2482_Suppl2.pdf-320-Unnamed_14
Caption: Differentially expressed genes identified in this study (CSCI_8w vs. sham)
Genes (12): NOC4L NDUFA6 JAG2 ROBO2 AP3M1 FAF1 ANKS1B PRR16 NELFA BTBD6 CIB1 ADSS1

Column: NRR-18-2482_Suppl2.pdf-321-Unnamed_0; NRR-18-2482_Suppl2.pdf-321-Unnamed_14
Caption: Differentially expressed genes identified in this study (CSCI_8w vs. sham)
Genes (13): MUC1 PURA PRPF39 HS6ST3 RGPD2 RAB11B TARS3 GALNT17 TCN2 SH3BGR HSF1 MRPL30 NRBP2

Column: NRR-18-2482_Suppl2.pdf-322-Unnamed_0; NRR-18-2482_Suppl2.pdf-322-Unnamed_14
Caption: Differentially expressed genes identified in this study (CSCI_8w vs. sham)
Genes (12): PCGF3 ZFP36L1 PBX1 L3MBTL1 UBE2L3 SP1 MRPL40 NR2F2 PSMD13 PRKG1 P4HB LSAMP

Column: NRR-18-2482_Suppl2.pdf-323-Unnamed_0; NRR-18-2482_Suppl2.pdf-323-Unnamed_14
Caption: Differentially expressed genes identified in this study (CSCI_8w vs. sham)
Genes (14): NRG3 BCAP31 ASPNAT POU3F1 MORF4L1 BRWD1 IFIT1 ANKFY1 IKZF1 PCYT2 KCNIP4 YTHDF3 MOSMO SRL

Column: NRR-18-2482_Suppl2.pdf-324-Unnamed_0; NRR-18-2482_Suppl2.pdf-324-Unnamed_14
Caption: Differentially expressed genes identified in this study (CSCI_8w vs. sham)
Genes (12): SLITRK2 PTCH1 AIDA DNAH14 AGBL4 RNPC3 BICD2 LRCH3 SETD4 LAMP1 IFITM1 PIP5K1C

Column: NRR-18-2482_Suppl2.pdf-325-Unnamed_0; NRR-18-2482_Suppl2.pdf-325-Unnamed_14
Caption: Differentially expressed genes identified in this study (CSCI_8w vs. sham)
Genes (12): PPP1CC MRTFB PABPC1L2A NKRF KLHL32 BCL9L POLR3C KPNA4 POLR1D KDM4D WWOX ZNRF1

Column: NRR-18-2482_Suppl2.pdf-326-Unnamed_0; NRR-18-2482_Suppl2.pdf-326-Unnamed_14
Caption: Differentially expressed genes identified in this study (CSCI_8w vs. sham)
Genes (13): PDE2A TRDN PCLO GPATCH8 FOXD2 LYRM7 TPCN1 RGS7BP UBE2H MYT1L TRABD2A ARAP1 CARMIL3

Column: NRR-18-2482_Suppl2.pdf-327-Unnamed_0; NRR-18-2482_Suppl2.pdf-327-Unnamed_14
Caption: Differentially expressed genes identified in this study (CSCI_8w vs. sham)
Genes (15): SESTD1 VSTM2B MAPT NAP1L1 LHFPL3 ZDHHC17 RNF220 EMID1 EPOR TAF9B TEAD1 FNBP1 MAGI2 MITF DCC

Column: NRR-18-2482_Suppl2.pdf-328-Unnamed_0
Caption: Differentially expressed genes identified in this study (CSCI_8w vs. sham)
Genes (12): GJA4 USP7 COL4A1 PTMA TET3 CHP1 PERM1 EIF4EBP1 PABIR1 THSD4 SPRY4 MCRS1

Column: NRR-18-2482_Suppl2.pdf-328-Unnamed_14
Caption: Differentially expressed genes identified in this study (CSCI_8w vs. sham)
Genes (13): PERM1 PABIR1 GJA4 TET3 MCRS1 SPRY4 USP7 COL4A1 TMEM247 EIF4EBP1 CHP1 THSD4 PTMA

Column: NRR-18-2482_Suppl2.pdf-329-Unnamed_0; NRR-18-2482_Suppl2.pdf-329-Unnamed_14
Caption: Differentially expressed genes identified in this study (CSCI_8w vs. sham)
Genes (16): ZC3H6 DCUN1D3 NHS COL4A5 GTF2F2 FYB2 ZFTRAF1 UBQLN2 COMMD6 IER5L EYS ZNF383 GPHRB TUBB4B FOCAD ARL4C

Column: NRR-18-2482_Suppl2.pdf-330-Unnamed_0; NRR-18-2482_Suppl2.pdf-330-Unnamed_14
Caption: Differentially expressed genes identified in this study (CSCI_8w vs. sham)
Genes (14): ACTMAP RALGAPA2 CCDC9B PRELP VWC2 S100A16 COL25A1 ZDHHC9 NBR1 SRSF10 UROS MTF1 NKAIN2 SUMO2

Column: NRR-18-2482_Suppl2.pdf-331-Unnamed_0; NRR-18-2482_Suppl2.pdf-331-Unnamed_14
Caption: Differentially expressed genes identified in this study (CSCI_8w vs. sham)
Genes (15): FAM78B MSL1 C15orf61 PCDH18 SF3B3 RPL14 MAOA JPT1 KAZN APOD SHISA6 LIN54 ARID2 H1-0 COXFA4

Column: NRR-18-2482_Suppl2.pdf-332-Unnamed_0; NRR-18-2482_Suppl2.pdf-332-Unnamed_14
Caption: Differentially expressed genes identified in this study (CSCI_8w vs. sham)
Genes (14): LCOR GRM7 SRGAP3 PTPRT AKR1C3 ZBTB44 STK40 ZNF493 ZNF766 TUBB HMGB1 MYT1 POM121 SUPT5H

Column: NRR-18-2482_Suppl2.pdf-333-Unnamed_0; NRR-18-2482_Suppl2.pdf-333-Unnamed_14
Caption: Differentially expressed genes identified in this study (CSCI_8w vs. sham)
Genes (11): CPNE4 XRCC6 NLGN3 PTPN1 PRPF40A TRAPPC2 NCOR2 LONP1 SLC35F1 ESRRG TSC22D2

Column: NRR-18-2482_Suppl2.pdf-334-Unnamed_0; NRR-18-2482_Suppl2.pdf-334-Unnamed_14
Caption: Differentially expressed genes identified in this study (CSCI_8w vs. sham)
Genes (16): NF1 RABL6 ZFP62 ADH1B NACA TOMM7 TRAPPC4 SLC6A9 TCF4 LAMA2 PLXNB2 HDAC2 POU3F4 MYO6 TCEAL3 VKORC1L1

Column: NRR-18-2482_Suppl2.pdf-335-Unnamed_0; NRR-18-2482_Suppl2.pdf-335-Unnamed_14
Caption: Differentially expressed genes identified in this study (CSCI_8w vs. sham)
Genes (16): STRN3 CD47 NHLRC2 PPTC7 SERTAD1 SCN8A FLNA AP2A1 METTL9 ILRUN PDLIM7 ARID5A ARHGEF12 TLE1 MAML3 ZNF398

Column: NRR-18-2482_Suppl2.pdf-336-Unnamed_0; NRR-18-2482_Suppl2.pdf-336-Unnamed_14
Caption: Differentially expressed genes identified in this study (CSCI_8w vs. sham)
Genes (13): DYNC1H1 IGF2R SLC6A17 MAFG ENTPD4 GMFB PSMD12 SND1 ABCB8 PCBP2 ARRDC1 NOL4L ANXA6

Column: NRR-18-2482_Suppl2.pdf-337-Unnamed_0
Caption: Differentially expressed genes identified in this study (CSCI_8w vs. sham)
Genes (13): C1D KANK2 SVIL IL27 HNRNPAB TRIM33 GSTK1 DACT3 GTF2E2 DDI2 MIB2 ZNF655 SYNGAP1

Column: NRR-18-2482_Suppl2.pdf-337-Unnamed_14
Caption: Differentially expressed genes identified in this study (CSCI_8w vs. sham)
Genes (14): C1D MIB2 GTF2E2 KANK2 ZNF655 TRIM33 ZFHX3 SVIL GSTK1 DDI2 DACT3 SYNGAP1 HNRNPAB IL27

Column: NRR-18-2482_Suppl2.pdf-338-Unnamed_0; NRR-18-2482_Suppl2.pdf-338-Unnamed_14
Caption: Differentially expressed genes identified in this study (CSCI_8w vs. sham)
Genes (11): BCO2 MYO5A PIGN RAB40C ENTPD6 DPP4 SPTAN1 FAR1 MFAP5 CPLANE1 MYH6

Column: NRR-18-2482_Suppl2.pdf-339-Unnamed_0; NRR-18-2482_Suppl2.pdf-339-Unnamed_14
Caption: Differentially expressed genes identified in this study (CSCI_8w vs. sham)
Genes (15): RPL37A HOXC6 PSAP NRAP ZNF181 SGTB MYO1C S100A10 ZNF71 CYRIA NKIRAS1 GPAA1 KLHL14 S100A6 CFD

Column: NRR-18-2482_Suppl2.pdf-340-Unnamed_0; NRR-18-2482_Suppl2.pdf-340-Unnamed_14
Caption: Differentially expressed genes identified in this study (CSCI_8w vs. sham)
Genes (18): PRIM1 SZT2 ELOVL2 TMEM229B MB HIBCH MRPL42 ZNF251 RPS4X RPL12 MBP QRICH1 LPAR1 VPS13A CACNA1E MIER1 SIRPA TFDP1

Column: NRR-18-2482_Suppl2.pdf-341-Unnamed_0; NRR-18-2482_Suppl2.pdf-341-Unnamed_14
Caption: Differentially expressed genes identified in this study (CSCI_8w vs. sham)
Genes (16): PIM3 STYX HOXC4 HELZ NRARP ASPH ITSN2 OGA SPRED2 GET3 ZKSCAN8 WWP2 GFPT1 UBL5 TMEM116 ZNF442

Column: NRR-18-2482_Suppl2.pdf-342-Unnamed_0; NRR-18-2482_Suppl2.pdf-342-Unnamed_14
Caption: Differentially expressed genes identified in this study (CSCI_8w vs. sham)
Genes (10): COPS8 BAZ1A LRBA YTHDF2 ZNF480 CTNND1 PLN MDM4 TPM2 TLK1

Column: NRR-18-2482_Suppl2.pdf-343-Unnamed_0
Caption: Differentially expressed genes identified in this study (CSCI_8w vs. sham)
Genes (10): STK39 SLC9A6 NCOA6 RYR2 CALM1 ECI2 KLHL9 PAPSS2 ANKRD13B IPO9

Column: NRR-18-2482_Suppl2.pdf-343-Unnamed_14
Caption: Differentially expressed genes identified in this study (CSCI_8w vs. sham)
Genes (12): ANKRD13B NCOA6 ECI2 IPO9 KLHL9 RYR2 STK39 MT-ND6 MT-CO2 CALM1 PAPSS2 SLC9A6

Column: NRR-18-2482_Suppl2.pdf-344-Unnamed_0
Caption: Differentially expressed genes identified in this study (CSCI_8w vs. sham)
Genes (9): LRRTM3 EPS8L3 CNOT7 LDB1 SLC5A3 ZNF652 RPL10A FAM169A PPP1R14C

Column: NRR-18-2482_Suppl2.pdf-344-Unnamed_14
Caption: Differentially expressed genes identified in this study (CSCI_8w vs. sham)
Genes (12): MT-ND5 FAM169A LDB1 MT-CYB EPS8L3 RPL10A LRRTM3 MT-ND2 SLC5A3 PPP1R14C CNOT7 ZNF652

Column: NRR-18-2482_Suppl2.pdf-345-Unnamed_0
Caption: Differentially expressed genes identified in this study (CSCI_8w vs. sham)
Genes (15): SCAMP5 MTOR TMEM184B BRINP2 FOXJ3 ALPK2 DENND4B SELENOM HMGN2 STYXL2 ZNF358 LRRC10 GK ZNF521 RYR3

Column: NRR-18-2482_Suppl2.pdf-345-Unnamed_14
Caption: Differentially expressed genes identified in this study (CSCI_8w vs. sham)
Genes (16): FOXJ3 ALPK2 BRINP2 MTOR HMGN2 ZNF521 ZNF358 SCAMP5 SELENOM MT-ND3 LRRC10 MT-CO1 DENND4B GK RYR3 TMEM184B

Column: NRR-18-2482_Suppl2.pdf-346-Unnamed_0
Caption: Differentially expressed genes identified in this study (CSCI_8w vs. sham)
Genes (12): DCAF12 SELENOT RUSC2 RPL39 ATG9A TOX TOP1 TSEN15 POU3F3 MAP3K3 ARHGEF15 CAPZA2

Column: NRR-18-2482_Suppl2.pdf-346-Unnamed_14
Caption: Differentially expressed genes identified in this study (CSCI_8w vs. sham)
Genes (15): MT-ND4 TOP1 TSEN15 ATG9A MAP3K3 MT-ATP6 ARHGEF15 CAPZA2 TOX SELENOT DCAF12 RUSC2 POU3F3 RPL39 MT-ND1

Column: NRR-18-2482_Suppl2.pdf-347-Unnamed_0
Caption: Differentially expressed genes identified in this study (CSCI_8w vs. sham)
Genes (9): NOS1AP INF2 SGMS1 DRC8 DMD RORB CAPN8 KIFBP TGM2

Column: NRR-18-2482_Suppl2.pdf-347-Unnamed_14
Caption: Differentially expressed genes identified in this study (CSCI_8w vs. sham)
Genes (10): RORB KIFBP INF2 TGM2 CAPN8 NOS1AP DRC8 MT-CO3 SGMS1 DMD

Column: NRR-18-2482_Suppl2.pdf-348-Unnamed_0; NRR-18-2482_Suppl2.pdf-348-Unnamed_14
Caption: Differentially expressed genes identified in this study (CSCI_8w vs. sham)
Genes (14): FAM229B MAFB MACO1 RUFY2 GDI1 ZDHHC18 PLPP4 COL11A2 SYS1 RBM20 BMPR2 LRRC73 GIGYF2 RXRB

Column: NRR-18-2482_Suppl2.pdf-349-Unnamed_0; NRR-18-2482_Suppl2.pdf-349-Unnamed_14
Caption: Differentially expressed genes identified in this study (CSCI_8w vs. sham)
Genes (14): NOTCH4 RNF5 DXO PBX2 HSPA1A NALF1 MBD5 NELFE SKIC2 SLC44A4 SDHD NEU1 BRD2 ERICH2

Column: NRR-18-2482_Suppl2.pdf-350-Unnamed_0; NRR-18-2482_Suppl2.pdf-350-Unnamed_14
Caption: Differentially expressed genes identified in this study (CSCI_8w vs. sham)
Genes (9): HLA-E TBC1D8 DDR1 BAG6 RACK1 PPP1R10 PRRC2A DHX16 C6orf136

Column: NRR-18-2482_Suppl2.pdf-351-Unnamed_0; NRR-18-2482_Suppl2.pdf-351-Unnamed_14
Caption: Differentially expressed genes identified in this study (CSCI_8w vs. sham)
Genes (16): DCTN1 LRRC10B TRIM27 RANBP17 CCDC85C HLA-F SAMD9 ZBTB10 PDE7A ATXN2 IPO7 TMEM240 ACCSL SNX2 NAP1L4 GABBR1

Column: NRR-18-2482_Suppl2.pdf-352-Unnamed_0; NRR-18-2482_Suppl2.pdf-352-Unnamed_14
Caption: Differentially expressed genes identified in this study (CSCI_8w vs. sham)
Genes (13): HMGN1 DOK6 ITSN1 ANKRD28 VGLL3 TMSB4X RAB12 HBA1 TECRL DPF3 HACD2 HLA-A DNAJC19

Column: NRR-18-2482_Suppl2.pdf-355-Unnamed_0; NRR-18-2482_Suppl2.pdf-355-Unnamed_14
Caption: Differentially expressed genes identified in this study (CSCI_8w vs. sham)
Genes (11): MRPL23 NCKIPSD RPS29 PPP1CB CSNK1E REPIN1 NDUFS3 GALT CLIC1 NUDT19 GANC

Column: NRR-18-2482_Suppl2.pdf-356-Unnamed_0; NRR-18-2482_Suppl2.pdf-356-Unnamed_14
Caption: Differentially expressed genes identified in this study (CSCI_8w vs. sham)
Genes (10): SMCO1 ZSWIM8 ZBED1 FIS1 ALG3 BBIP1 PPME1 STARD10 TSPAN4 UBE2QL1

Column: NRR-18-2482_Suppl2.pdf-378-Unnamed_0
Caption: Differentially expressed genes identified in this study (CSCI_8w vs. sham)
Genes (11): OTUD7B PTGES3L TXNIP SRGAP2 ZNF850 RNF115 MYO15B SEC22B ERFL KLF14 NCOA4

Column: NRR-18-2482_Suppl2.pdf-378-Unnamed_14
Caption: Differentially expressed genes identified in this study (CSCI_8w vs. sham)
Genes (10): MYO15B ZNF850 NCOA4 SEC22B SRGAP2 OTUD7B RNF115 KLF14 PTGES3L TXNIP

Column: NRR-18-2482_Suppl2.pdf-380-Unnamed_0; NRR-18-2482_Suppl2.pdf-380-Unnamed_14
Caption: Differentially expressed genes identified in this study (CSCI_8w vs. sham)
Genes (8): KMT2B CD24 DCP1A ANKRD34A LHX1 TAF9 CYFIP1 USP27X

Column: NRR-18-2482_Suppl2.pdf-382-Unnamed_0; NRR-18-2482_Suppl2.pdf-382-Unnamed_14
Caption: Differentially expressed genes identified in this study (CSCI_8w vs. sham)
Genes (9): CISD3 NEFL SRCIN1 GGNBP2 NR2E3 ACACA SSTR3 PSMB3 MARCKS
